Paper: PMC11273192
Gene lists read by software from the paper's tables and supplementary files (Rummagene). Names were converted to human gene symbols, whatever the organism studied; row order is not kept.

Column: br-21-03-01819.nxml-Table_II-Cytokine_pg_ml; br-21-03-01819.nxml-Table_III-Cytokine_pg_ml; br-21-03-01819.nxml-Table_IV-Cytokine_pg_ml
Genes (6): IL10, IL6, TNF, IL17A, IL2, IL4
